Paper: PMC11417465
Gene lists read by software from the paper's tables and supplementary files (Rummagene). Names were converted to human gene symbols, whatever the organism studied; row order is not kept.

Column: Table3.XLSX-Sheet1-Gene_name
Genes (40): PLAUR PIK3CA ADORA3 JAK3 CHRM5 P2RY12 CYP19A1 MMP13 PTGS2 VEGFA ITGA4 F7 TNF LGALS3 HMOX1 ADAMTS4 DRD3 CASP3 SERPINE1 DRD1 NOS2 AMPD1 AKT1 GRM5 MMP9 KCNA5 CA4 MMP3 F13A1 S1PR3 SELE PPARA EPHX1 FGFR1 STAT3 JUN DPP4 SLC22A6 MMP12 TNNT2

Column: Table3.XLSX-Sheet2-GENE_NAME
Genes (996): PLXNC1 EFNB2 EPHX1 OLR1 KIF18A TLR5 FSTL5 ADORA2A IL18RAP FRMPD1 MTHFD2 GPD1 RHOC PMAIP1 CYP27B1 RGS1 ZFPM2 TMEM106A SYNPO2 FAM174B SLC1A2 PRKAB2 DYNLT4 CEMIP2 RNF125 COCH NPHS2 WNT5B THBS3 ATP4A LRRC56 SLC2A10 CPZ NLRP10 ITGAX SP7 STUM CIMAP3 PKD1L1 FILIP1L CDKN3 CPQ GABRA4 TRIB1 AEBP1 GABRG3 CDH1 PLAU SYT2 SLC22A3 AIM2 LTK PAPSS2 PTGFR CXCL3 DRC12 C7 TIMP1 CD84 LAIR1 FOS GPR149 PTPN13 TNFRSF1A GALNT6 GNAT1 ACY3 GATA3 ADGRE1 COL6A2 TMEM100 CD163 CD164L2 MCUB CAPN3 FOXC1 SEMA7A GRHL3 CDHR1 PLXND1 HCN4 SMAD3 HSF2BP NKAIN4 SCML4 SNAI2 GPM6A GPR3 LGALS3 GLDN SERPINB2 KRT77 RGS22 OMD CPLX2 LIF PRDM12 FOXD1 SHROOM3 GADD45G LRRC15 ALDH1A3 FOXD2 PPP1R1B CIDEC MRC1 PTX3 ITM2C KNG1 KCNQ4 KRT14 CALML4 SLA2 GUCY1A1 BMP7 LSP1 NRG1 MAB21L3 SLC6A12 MMP10 OGN SLC2A5 VEGFD PLEK2 TF PTPRR GASK1B AKAIN1 SPX SPMIP1 PCSK6 CLEC10A KRT7 TAT ABCA7 CPED1 CHAC1 KCNJ8 ITGB4 CSPG5 TRAF3IP3 RBM24 NTMT2 RBP4 CCDC74A NHERF4 ACTG2 STARD8 CXCL2 ZAP70 RUNX3 CREM ZCCHC12 CPXM2 PTPN14 SLC23A3 MSR1 SLC47A1 TRAIP MCEMP1 SELE LBP HCAR1 AVP STON2 AGBL2 CAPN6 LRRC71 COL14A1 IGFBP2 PLXNB1 SESN2 ZMIZ1 CAMK2A KCNK7 SLC26A7 SOX7 CD14 FMO1 MFAP5 HMGA1 FOSB CIBAR2 FCHSD1 CASP12 S1PR3 PPP1R13L OLFML3 LRRC9 SINHCAF NEK10 KRT17 HBEGF IL16 EPM2A ADRA2B MAFB LZTS3 TFPI2 PARP10 LRRC17 PTGS2 CDR2 SCN1B WNT4 RUFY4 NFKB2 ACTC1 NTN5 SLC28A3 TAL1 BMP4 TNFSF13 CHD7 CLDN14 HFE VGF ERBB3 CHRM5 CADPS2 SYT17 CYP4B1 CTSE MAGEE2 HLX ALOX5 PRKAR2B TTLL10 HPSE THSD7B MASTL CELA3B ACAN NFAM1 CCL19 MYC CHMP4C COX6A2 IL4R MIS18A FMOD NEFM CA3 JAK3 CHAF1B ARID5A DLX6 GPRC5C CCL4 PKP1 EVX2 MISP ANO2 ZFAND2A LCN2 FAM180A SLC9A2 PRR35 ANKRD29 CLEC3B CD4 TMEM229B RASSF4 SULT6B1 UAP1 MMP9 BAZ1A ACP7 TNNT2 LAMA1 AASS CLDN2 MFGE8 GDF10 DRC11 CDO1 ARHGAP6 SH3RF2 NMB IL1RN CDKN1A PDLIM1 ALPP IL2RA FZD2 MRC2 ADAMTS1 AVIL TAC3 IFNLR1 CARHSP1 DOK7 PPP1R15A IPO5 KCNK10 CALCA HPN GFAP SLC2A12 SERPINF1 ICAM5 HAS2 VWA7 OSTN GADD45A COL26A1 CEACAM4 OXT CSRNP1 EVPL BNIPL ATF4 RGS9 LRRK2 FBXL16 PIEZO1 TFCP2L1 IFITM10 AHNAK PAX3 GPRC5A CYBB CUBN CCDC3 TBX18 BEND7 RERG ITGA4 PITX1 ST6GALNAC2 HSPB1 GCGR ENG SERGEF EMP1 IFIT1 SLC17A8 SDC1 AKAP5 CDH9 CFH TMC4 PPP1R1A GPR101 CTRC SRPX OSCAR GSTT1 PLPP3 MMP12 GNB3 CSF2RB DMRTA1 SOCS3 FBLN1 TNMD ESRRB LRRIQ1 P2RY12 LINGO4 ELF4 GPNMB LHX9 PDLIM2 HAUS8 ANO4 TDRD15 ZFP36 OVOL1 TEKT2 KLHL21 CCDC33 PRDM6 CLEC2D PDE10A AOC3 FGF18 C1QTNF9 ABI3BP F7 ECHDC2 DNAAF19 RRM2 MS4A6E PDZD7 IGSF9B GARIN4 PFKFB3 LIMD2 SYNPO2L S100A10 FGR AK8 TRIM54 CABLES2 TNN PTGDS TRIM47 PHYHIP MYO5C GLIS3 GPR34 LRRC43 RAB3B STAC2 HTRA1 MGARP CFAP157 EMILIN3 KCNK15 SPSB1 CIMAP2 FMO2 JPH4 PNCK GZMM PNMA8A TMEM164 DUSP10 HRH3 CAMKV HMX3 HMOX1 ANKRD22 SPRY1 KRT16 SLC6A5 RARA DLX5 LIN7B HS3ST2 S100A9 ISLR CDH3 GEM DRC10 PSMA8 WDR17 CASP3 RNF19B NKAIN3 TRPM6 CCN1 LMO3 MPZL2 NR2E1 HAS1 YBX3 RSPH10B NIBAN2 HS3ST6 ADAM12 ESCO2 NEUROD1 SHC4 SLC28A1 TLL1 TNFRSF12A GNG14 GUCY2D FLACC1 ARHGAP15 TMEM119 SLC8A2 PIPOX LYVE1 COPZ2 OSMR ECSCR FOSL1 SCIMP NCF4 FAM187A BARD1 NEFH PAMR1 E2F5 IL6 CAVIN2 MYH7 MSN LHX8 DOK5 FLT4 EVX1 FHL5 CALHM2 PLA1A ALDH3B1 ANK1 MFAP4 PXDN TIFAB GIPR ISG20 DBP RXRG RGS18 AEN FXYD6 ISLR2 SLC16A11 ACSS3 LRRC2 CLCF1 ADM BIRC3 EFNA1 THBS1 ECRG4 AMPD1 TP53BP2 CCN3 LBX1 FHDC1 SERINC2 CDT1 ADH6 CHSY1 COX4I2 MEI4 RARB CRISPLD1 GPC3 SLC1A5 CST6 GPX2 SACK1G FSD2 RERGL LMNTD2 MATN1 CLEC9A MYRF MUC15 GABRR1 DMRTB1 VEGFA PMEPA1 CYP26B1 CENPU WNT6 ADAMTS9 TMEM72 DCDC2 NKAIN1 RELB SOWAHA RIPK3 ZIC5 GADD45B GRPR ARTN GCK PIM1 APOC4 PLK4 CLDN15 CHST3 CFAP99 LRAT PNMA1 AHSP CHP2 B3GALT2 BDKRB2 MYO5B GRP CD93 ERFE PLPP4 UPP1 ADGRA2 CKLF DRD3 PLEKHH2 FILIP1 NFIL3 VCAM1 GABRA6 ROS1 COL4A6 GRAMD2A COLGALT2 CCL20 HSPB8 NES HPGDS COL24A1 MAFK SDS KLK6 MGAT4D CHRDL2 ADAMTS2 LPL SLC16A3 SP9 S100A8 MDFIC WNT9A GML SIPA1L2 SRPK3 YJEFN3 ATP1A4 FGF13 MPZ ZBBX PAX5 PAX1 FSTL3 VAMP1 SLC13A4 TMPRSS9 MAB21L1 LYPD6 HIF3A BAG3 NPTX2 GBP1 P2RY13 LPAR3 DRC1 CACNB3 CYP19A1 COL4A1 RPS27L MYBPC1 P4HA3 TACR3 PLCXD3 TXK XKR4 SERPINE1 ADORA3 TMEM158 TRDN CCN6 TOGARAM2 FZD7 PLA2G4D DLL4 SLC25A48 WDR86 SBNO2 FMO3 ASB15 SLC22A2 VWA3A SULT1A1 PDE6B SMOC2 SFRP1 SUSD3 IL36R NOS2 VANGL1 IL31RA BSX PI16 ADCY5 ACSM5 CCL7 LAMC2 RIPOR3 PTPN18 MYL9 PYROXD2 CXCL1 KRT28 CCDC190 LDLR ABCA9 POSTN RNH1 SNTB1 DEPP1 PHOSPHO1 STC2 UCN2 DLX2 PRLHR PDE7B PVR EFNB3 FOXC2 CARD19 CLIC1 ADRB3 CCL2 IFI27 SIX1 F2RL1 ALAS2 LUM RCSD1 PDPN RARRES2 SPTLC3 CCDC138 ANKRD63 SLC16A2 SFN FKBP9 ZPBP2 TPH1 EPHA3 TSHR NEU2 LDLRAP1 PATE4 SLC6A13 IGSF1 ADAMTS8 CCDC187 CPLX3 BMP5 UNC5B MYO1E ADAM2 CLEC1B MAPKAPK3 CFAP65 PER3 GLRA2 ZC3H12A RUNX1 DDR2 INSRR PLPPR1 IL11 IGFBP6 GRM5 SLC18A3 TNFSF18 DUSP5 ADH7 JUN RGS14 SYPL2 GAS2L2 GABRA2 SLC24A1 MCM5 SLC5A5 WFIKKN2 MAFF CD44 KCNC3 TMPRSS5 GLRA1 SERTAD1 ZSWIM2 CENPM TCF7L2 ALOXE3 NUPR1 CD300LB CLDN3 PTPRH SYTL4 NLRP12 CLEC4D SPHK1 TIMP3 HES5 EFEMP1 NRN1 PCOLCE RASSF1 SERPIND1 PDGFRA SHMT2 IGF2 PARPBP FPR2 CCR3 F13A1 MMP3 PMCH GPR55 C2 LIX1 HAPLN4 VWCE ITGA2 STAT3 TUBB6 TTC9B TEKT5 TRIM16 SFXN5 COLEC12 SLC10A6 SNED1 TMEM82 CRHR1 CALCB GREB1L FAM43B DNAJB13 ITGA5 TEAD4 MERTK GNG7 FCGRT RNF225 NET1 SPRR1A TMEM63A HRNR FGFR1 RFLNA RELT GPAT3 PLK3 NIBAN3 DPYD ODC1 RAD51 EDN3 BDNF B3GNT5 TMBIM1 ASS1 GJB2 REG3G CRYM SELPLG A1BG CDR2L CAMKK2 CDC42EP1 PRTN3 PHLDA1 SEMA3B TMEM190 CORO6 HK3 EMILIN2 SERPINB10 PLIN2 PPM1J IER5L MBNL3 SGO2 KCNAB3 ACVR1C KCNK16 BMAL2 LITAF LMO1 GMNC GPR68 CPNE6 FREM2 DUOX2 SMPX HSPA1B KCNS3 SLC35D3 GPR52 PVALB CNIH2 DRD1 TNFSF4 INHBA PTPN22 TSPO TUBA8 KANK2 COL8A2 USH2A ALDH3A1 MS4A4E PROCR TREM1 STRC MDH1B MFAP2 KCNT2 CLEC5A CDKN1C FLNC MYB OPRK1 PLCH2 LMO7 PLN TOX3 DGKB FNDC1 KCNA5 HLF IRX4 GLIPR2 MYH15 PRELP GHR ALCAM ROBO4 SLC7A11 PTN TNNT1 GPR6 STAB1 PLAUR SLC16A12 MYL3 BHLHE22 TSPAN8 SLC22A6 ZIC2 FAM107A XIRP1 MCAM SCN5A EDAR SPP1 NPVF ALDH1A2 CCL24 CRYAB FEZF1 EPPIN TNFAIP6 MMP13 RAB20 MRGPRF CYTL1 CYP2S1 CA4 PPARA DMBX1 CHIA SLC22A8 CEBPB SELENBP1 PCTP GSAP FBLN2 CILP ADAMTS4 DPP4 COX6B2 SRGAP1 NKX6-2 LAMB3 GRAMD2B LRRC23 SELP DAO MYH11 ATF3 TMEM154 SLFN5 ATP2A3 ITGBL1 CD74 SLC39A14 PCDHGA3 CHN1 FRZB COL1A1 FJX1 CABP7 BMP6 SELENOV CTHRC1 CEBPD EDA FLRT2 OSR1 CHRNB3 WNK4 ASB2 ITPKC RFFL TRIM36 KDM6B DLX1 EAF2 ATP6V1C2 PCBP3 PROX1 KCNJ13 ANGPTL1 LY6K MSMO1 P2RX1 TMEM37 LDAF1 ULK4 HNMT SYNGAP1
